Gene lists read by software from the paper's tables and supplementary files (Rummagene). Names were converted to human gene symbols, whatever the organism studied; row order is not kept.

Genes (10): RPL35 RPL36 TFF3 RPL27 RPL26 RPL28 RPL34 UBA52 RPL37 RPL32
Column: pnas.2306152120.sapp.pdf-1-Unnamed_2

Paper: PMC10372694
